Paper: PMC3923422
Source: Rummagene, which extracts columns of genes from supplementary tables. Genes are given as human symbols even where the study used another organism, and not in the table's order.

Column: v1.xml-Table_1-MetastasisSuppressor
Genes (21): CADM1, GSN, ARHGDIB, RRM1, MTBP, DCC, BRMS1, CD82, NR1H4, GAS1, DLEC1, NDRG1, PEBP1, KDM1A, GPR68, CD44, DPYSL3, KISS1, TIMP1, HUNK, LIFR
